Paper: PMC12757278
Source: Rummagene, which extracts columns of genes from supplementary tables. Genes are given as human symbols even where the study used another organism, and not in the table's order.

Column: Table1.docx-0-Marker_1
Genes (8): LAMP1, SELL, CD4, CD44, ITGAE, CD69, PTPRC, IL17A
